Paper: PMC8745588
Gene lists read by software from the paper's tables and supplementary files (Rummagene). Names were converted to human gene symbols, whatever the organism studied; row order is not kept.

Column: ijms-23-00457.nxml--Target_Gene
Caption: the regression coefficient of each standard curve at eight target loci are listed in **Table 1**  The genetic information of eight primer pairs used for real-time quantitative PCR in this study and the representative slope and regression coefficient (R2) of the standard curve generated by these primer pairsGJA8NRXN1FBXO45LAT2CHRNA7CD19KCTD13COMT
Genes (8): CHRNA7 GJA8 KCTD13 NRXN1 CD19 FBXO45 LAT2 COMT
